Paper: PMC11294396
Gene lists read by software from the paper's tables and supplementary files (Rummagene). Names were converted to human gene symbols, whatever the organism studied; row order is not kept.

Column: 439_2023_2626_MOESM16_ESM.xlsx-Table_S4-Unnamed_1
Genes (62): ACO1, ANKHD1, CELF3, CELF5, CPEB4, DAZAP1, EIF2S1, EIF4B, ELAVL3, FXR1, FXR2, G3BP2, HNRNPA1, HNRNPA2B1, HNRNPA3, HNRNPDL, HNRNPF, HNRNPH1, IGF2BP1, IGF2BP2, IGF2BP3, KHDRBS1, KHDRBS3, MEX3B, MEX3C, MSI1, MSI2, NONO, NUCLEOLIN, PABPC1, PCBP1, PCBP4, PPRC1, PSPC1, PTBP1, PTBP2, QKI, RALY, RBFOX2, RBM28, RBM3, RBM4, RBM42, RBM4B, RBM6, SAMD4B, SART3, SF3B4, SFPQ, SNRNP70, SNRPB2, SRSF2, SRSF3, SRSF6, SRSF7, SRSF9, TARDBP, U2AF2, YBX3, ZCRB1, ZFP36L1, ZNF638
